Paper: PMC9367343
Gene lists read by software from the paper's tables and supplementary files (Rummagene). Names were converted to human gene symbols, whatever the organism studied; row order is not kept.

Column: cancers-14-03812.nxml--RNA_Binding_Proteins
Caption: Broad Institute (DepMap: https://depmap.org/portal/ (accessed on 1 June 2022)) and list the top-ranked RBPs (**Table 1**)  Top-ranked RNA-binding proteins (RBPs) in sarcomas according to the DepMap projectEWSR1−12.2904187−11.52248821QKISRSF2−4.679259416SUB1−4.133181793DAZAP1
Genes (5): DAZAP1, QKI, EWSR1, SUB1, SRSF2
